Source: Rummagene, which extracts columns of genes from supplementary tables. Genes are given as human symbols even where the study used another organism, and not in the table's order.

Genes (344): ACAT1, RPS3A, PTMA, DYNLL2, MDK, GGH, ELOVL6, MAJIN, TBCA, PKIG, FIGLA, TM2D3, RPS4X, MZB1, EPCAM, RPS14, NOVA1, OTUD6A, COXFA4, TCL1B, IQCB1, DENR, LAT2, IER3, NCF1, RPL28, RRAGA, PADI6, RPS7, RPL9, ATP5MC3, PRRG1, RPL10, RPL31, SGF29, DPPA5, SMS, TCEA1, CDC42, CCER2, RPS23, UPF3B, EIF5, MIMS2, NADK, EEA1, RPL6, BTG3, UPB1, PDE6D, RNF212B, UBB, IGFBP7, RACK1, CCNO, FAU, MAPT, CCT3, THYN1, HSD17B7, POLE4, DNAJA1, NDUFA12, HDAC1, FMR1NB, FANCL, GSDMB, GEMIN6, BOLA3, RPL10A, RPS15, DNAJC15, DYNLL1, NAA20, HSPA5, FBXO15, POLR2K, SPO11, CEP70, SOD1, SMC1A, INCA1, HSPD1, ZC3H10, RPL13A, GLRX3, RPP21, UBE2A, RPS10, CADPS2, MRPL13, RALA, SLC25A5, RPL15, CAPRIN2, RPS18, KIT, STX8, CFAP20, HSP90AB1, SYCN, SYCP1, SYCE2, CNIH4, MCUB, ACCSL, PMFBP1, FSD2, HSPA8, IL6ST, DYNC2LI1, ACYP2, RPS3, CIBAR1, CDK5, ERAS, TNIP2, CHIC2, RPS15A, CALM3, IFITM3, CCR4, SYTL3, CDC42SE1, ZP4, RPL14, PCBD2, BCAP31, CHMP3, PSMB5, TMEM255A, EIF4E1B, RPSA, RAD9B, TERB1, PCNA, RAC1, TMSB4X, NR6A1, SNRPD3, RPL34, ATP5MC1, DMC1, EIF3M, CALM2, JMJD6, RPS5, RPLP0, EPHX1, VBP1, HYOU1, NANOS1, HIGD2A, MRPS14, SPATA22, NUDT5, CCT2, EEF1A1, ACTR10, NDUFAB1, HSP90AA1, EMC6, PDE1C, AURKA, AKAP9, MMADHC, KHDC3L, SPDYA, GRHPR, RPS20, ASAP1, TIMM9, ATP5PB, HSPA2, LENG8, RPS25, ZMYM5, RTN3, MOS, PLEK2, GINS2, PTPRT, TEX30, MKI67, FKBP6, EPRS1, CHCHD10, MTUS2, RPS2, SHCBP1L, EIF1B, OTX2, RPL19, SH3GLB1, REC114, EIF4A2, SCML2, TLE2, DSTN, LGALS8, FAM3D, RPL35A, HADHA, PRRC2A, FXYD6, FGFR3, NME2, GNG5, HOMER2, TRAM2, SUN1, HSF2, WIF1, ATP6AP2, CT55, RPS28, RPL18A, ARHGAP10, GLIPR1, GPM6B, ALOX5AP, UBE2D3, ASH1L, SELENOF, HSD17B10, RPL27, GABRR1, RPL11, RPS12, TMSB10, UIMC1, DIABLO, KPNA7, ZPBP2, LUZP4, RAN, CSNK2B, RPS8, HORMAD1, RPL7A, BCAS4, NCCRP1, PDCD5, LANCL1, ANAPC11, CACNA2D4, TMPRSS15, MEIOB, GDF9, RPL26, RPS19, UPF2, OOEP, ERICH2, CCDC34, BCAS2, TERB2, RPLP1, CCNB1IP1, LGALS1, CA9, RPL36, MVP, DPEP1, NAT10, CENPU, SMC1B, DAPL1, SKA1, PSMC3IP, RPL37A, CD37, RPL27A, PPIA, NDUFB5, FBXO47, CCT6A, RPL8, MGST2, GTSF1, MAFG, FOXR1, HHAT, TKTL1, ZCWPW1, TFDP2, PFDN6, PNPLA4, SYCP3, RPL22, CNBD2, IFT20, SKP1, INPP1, HAUS6, SAP18, DDX24, COX6A1, RPL7, FAM114A2, TLE6, GABARAP, ELOB, PEBP1, THOC7, GJC1, RNFT1, SYCE3, PLLP, SLC25A3, UBA52, ZAR1, STRADB, NOBOX, RPL39, AIMP1, TIPARP, DEUP1, SUGP2, AP3S1, MYH15, SLC46A2, OTUB1, LAPTM4B, VDAC3, SUMO2, CYSTM1, NGDN, HMGN2, RPL29, TEX101, BANF1, MRPS17, BAIAP2L1, REXO2, IMMP1L, TESMIN, RPS27A, ZP3, HLTF, NTAQ1, RPS26, CCT7, MELK
Column: 13059_2024_3464_MOESM4_ESM.xlsx-Supplementary_Table3-Supplementary_table_3_Germ_cell_module_genes_identified_by_HotSpot

Paper: PMC11694410
